Paper: PMC10557605
Source: Rummagene, which extracts columns of genes from supplementary tables. Genes are given as human symbols even where the study used another organism, and not in the table's order.

Column: media-1.xlsx-TS6-Unnamed_1
Caption: processing (Figure 1A; Methods). All the baseline characteristics of these samples are presented in **Table S1**
Genes (18): ACTN2, CNBD2, FAM234B, GCH1, IL17A, MCF2L, MEOX2, NHS, NKAIN2, NPPC, POFUT3, PTCHD4, RHOQ, SLC16A1, SLCO5A1, SYN3, TENM3, TMEM245

Column: media-1.xlsx-TS9-Unnamed_10
Caption: processing (Figure 1A; Methods). All the baseline characteristics of these samples are presented in **Table S1**
Genes (60): ABHD16A, ACTR2, ACTRT3, ACVR1B, AQP3, BAG6, BAZ1A, BPTF, C17orf58, C2, CASP8, CCR6, CD164, CEP43, CHRNA2, CHRNA3, CHRNA5, CLIC1, CLU, DCBLD1, DNAJC5, DTNB, EPHX2, FADS1, FADS2, HLA-G, IRF4, JAML, LHPP, LHX6, MICA, MICAL1, MORN5, MPHOSPH6, MPZL2, MPZL3, MTAP, MUC22, MYNN, MYRF, NAF1, NRG1, PPIL6, PTK2B, RAD52, RFX7, RNASET2, RTEL1, SECISBP2L, SEMA6D, SFTPB, SH3PXD2A, SPRED2, STN1, TERT, TNXB, TP63, VARS2, WHR1, ZBTB24

Column: media-1.xlsx-TS10-Unnamed_8
Caption: processing (Figure 1A; Methods). All the baseline characteristics of these samples are presented in **Table S1**
Genes (8): CASP8, DSCAML1, DXO, LHPP, LY6G5C, NRG1, RTEL1, SFTA2

Column: media-1.xlsx-TS10-Unnamed_9
Caption: processing (Figure 1A; Methods). All the baseline characteristics of these samples are presented in **Table S1**
Genes (42): ABHD16A, ACTRT3, ACVR1B, BAG6, BPTF, C17orf58, C2, CASP8, CD164, CEP43, CHRNA2, CHRNA3, CHRNA5, CLIC1, DNAJC5, DTNB, EPHX2, FADS1, FADS2, HLA-G, JAML, MICAL1, MPHOSPH6, MPZL2, MPZL3, MUC22, MYNN, MYRF, NAF1, NRG1, PPIL6, PTK2B, RAD52, RNASET2, RTEL1, SFTPB, STN1, TERT, TNXB, VARS2, WHR1, ZBTB24

Column: media-1.xlsx-TS11-Unnamed_6
Caption: processing (Figure 1A; Methods). All the baseline characteristics of these samples are presented in **Table S1**
Genes (63): AFDN, AGER, AHNAK, AIF1, AK9, AQP3, ARMC2, BAZ1A, BORCS7, C2, CCR6, CD3D, CD3E, CD3G, CD6, CFAP43, CFAP58, CHST15, CLK1, CNNM2, CPXM2, DDR1, EEF1G, FADS1, FADS2, FAM53B, FLOT1, FXYD6, HLA-A, HLA-B, HLA-C, HLA-E, HSPA1B, IER3, IL10RA, ITPRIP, JAML, KRT8, KRT86, LST1, MORN5, MPZL2, MPZL3, NFKBIA, NRG1, NT5C2, OAT, PGC, PPIL6, RNASET2, SECISBP2L, SFTA2, SH3PXD2A, SHC4, SLC44A4, SOX18, SPTSSA, TMPRSS4, TNF, TNXB, UBAP1, USP49, ZBTB46
